Paper: PMC7779526
Source: Rummagene, which extracts columns of genes from supplementary tables. Genes are given as human symbols even where the study used another organism, and not in the table's order.

Column: fcell-08-602994.nxml--Protein
Caption: development and progression of these diseases remain a black box and warrant further investigation. **Table 4**  Disease causing reported mutations in S/MARBPsCUX1SMAR1CTCFKu70MeCP2NucleolinPARP1SATB1SATB2
Genes (6): BANP, CTCF, CUX1, PARP1, SATB1, SATB2
